Paper: PMC11652630
Source: Rummagene, which extracts columns of genes from supplementary tables. Genes are given as human symbols even where the study used another organism, and not in the table's order.

Column: 41467_2024_55033_MOESM12_ESM.xlsx-Fig3e-Unnamed_2; 41467_2024_55033_MOESM12_ESM.xlsx-Fig3e-Unnamed_7; 41467_2024_55033_MOESM12_ESM.xlsx-Fig3e-Unnamed_11
Genes (10): F7 F5 F11 F12 F10 F3 ATP5PF F8 F2 F9
